Paper: PMC12805148
Gene lists read by software from the paper's tables and supplementary files (Rummagene). Names were converted to human gene symbols, whatever the organism studied; row order is not kept.

Column: wjmh-44-203-s001.xls-Patient-Candidate_variants_n_155
Genes (139): KRT33B, C1orf185, PSG9, TRPM6, PLB1, DHX35, SLC26A3, MUC4, ZFYVE28, OR5B12, DTX2, ARHGEF40, MIB2, INO80, HK1, EBNA1BP2, KRTAP4-1, ZNF496, GOLGA8K, TNRC6A, SERPINA9, TXNRD2, KRTAP5-7, RPE65, ABCC4, ZNF717, ITIH1, RBFOX1, SH2D6, OBSCN, CROT, TSPAN16, BAIAP3, AGAP3, C1orf146, C3orf18, CFAP119, CADPS2, FCAR, KANK3, VCF2, MSLN, CDH15, SLC35G1, MUC19, XIRP2, KIAA2012, NTF4, VPS45, CHRDL2, HSPA1L, KAT2B, KLHL40, MYO1H, NOC4L, SERPINA1, ANKRD36C, SOWAHA, CPAMD8, SKOR2, KANSL1L, SEZ6L2, ATP10B, CRYBG3, RRP7A, APOL4, GGN, FHIP2B, ANKRD36B, MTCL2, MUC12, CCDC57, KRTAP4-8, OR4K15, KMT2C, ZNF132, EZR, WFS1, BCR, NARS2, CXCR1, PPP1R3A, KANK2, PRAMEF15, MYH13, ASB4, ZNF850, PRAMEF33, RNFT2, POTEH, GPR162, KIAA1614, CACNA1A, PRKCE, RAB4A, NPIPB11, SLC5A9, ARFGAP2, CACNA1S, MYBPC3, CYP4F8, VPS13A, LOC400499, DNAH14, CROCC, CENPC, TTLL4, ALDOB, SLC18A1, COL25A1, CGN, FAM90A23, NBPF1, SH3TC1, ZNF883, MYO15B, OR5AR1, SPG11, FITM1, MMP10, ITGAD, PUS7L, AP4S1, IBTK, BMAL2, GSTT4, PRMT2IP, EPB41L3, DOT1L, PCDHB5, DLC1, FAM90A20, OSBPL9, FAM216A, CXCL16, OR13C5, MACC1, OR2T35, OFD1
